Paper: PMC7445180
Gene lists read by software from the paper's tables and supplementary files (Rummagene). Names were converted to human gene symbols, whatever the organism studied; row order is not kept.

Column: 41598_2020_70565_MOESM1_ESM.docx-2-proteins_processing
Caption: were truncated and 19.5223 Gb of clean data were obtained. As shown in Fig. **S1**  Supplementary Information
Genes (12): ARF3, CALR, EEF2, ERP44, HSP90AB1, HSPA5, MANF, P4HB, PPIB, TYRP1, UBE2L3, UGGT1
